Source: Rummagene, which extracts columns of genes from supplementary tables. Genes are given as human symbols even where the study used another organism, and not in the table's order.

Genes (12): ARAF BCL2 BRAF ERBIN FHOD1 LGALS1 NF1 PLAAT4 RABGEF1 RAF1 RALGDS SRC
Column: 13628_2017_Article_37.nxml--Gene_Symbol_of_the_Interactor_Protein
Caption: assess pairwise structural similarity of these interfaces using the PDB IDs listed in Table **1**  List of RAS isoform specific complex models generated via PRISMRAF1BCL2RALGDSBRAFCALMRARRES3NF1FHOD1LGALS1ERBB2IPRABGEF1ARAFSRC

Paper: PMC5558186
